Source: Rummagene, which extracts columns of genes from supplementary tables. Genes are given as human symbols even where the study used another organism, and not in the table's order.

Genes (14): ACTB B2M G6PD GAPDH GUSB HMBS HPRT1 PGK1 RPL13A RPLP0 RPS18 TBP TFRC YWHAZ
Column: main.nxml-Table_1-Gene_symbol; main.nxml-Table_3-Referencegene

Genes (6): BGLAP COL1A1 NANOG PHEX POU5F1 SOST
Column: main.nxml-Table_2-Assay

Paper: PMC11632742
